Source: Rummagene, which extracts columns of genes from supplementary tables. Genes are given as human symbols even where the study used another organism, and not in the table's order.

Genes (5): ALK, CLK1, DAPK1, DAPK2, DAPK3
Column: v1.xml-Table_9-kinase

Genes (7): IGF1R, INSR, INSRR, LTK, MERTK, PTK2, ROS1
Column: v1.xml-Table_9-kinase_1

Paper: PMC8855370
